Paper: PMC5033653 (part 1 of 20)
Gene lists read by software from the paper's tables and supplementary files (Rummagene). Names were converted to human gene symbols, whatever the organism studied; row order is not kept.

Column: NIHMS753666-supplement-2.xlsx-TopHits-GENE_IDS
Genes (586): MPPED1, NUP188, DHFR, BRI3, SUSD5, TSGA10, OBSCN, BEND7, CSPG4, USP40, TLCD5, MEI4, LPIN1, ANKRD26, SLC4A7, SAMM50, KEL, DLG2, CHD6, APBA1, FBXO10, THOP1, EPG5, SPAG17, ADAM9, CHCHD6, MSANTD3, POSTN, TRPM2, GOLGA8T, ARHGAP26, ABCA7, CPXM1, SMARCA2, XYLB, LMBRD2, AMPD1, SIPA1, STK36, CYP26A1, OSBPL6, COMMD4, SPN, CCDC136, PCSK7, POLR3G, AXIN1, MELTF, SAFB, BMS1, ZNF708, CD14, SPAG1, MUC6, FAM227A, PPP1R13L, HTRA3, PARD3B, EIF4E1B, USH1C, DECR2, ATN1, SIRPB1, KLHL25, SERPINA5, ASCL4, PIGG, EVPL, HIVEP1, ELP3, NTSR2, AHNAK2, SPIDR, MUC4, HRCT1, U2AF2, RBM24, ST6GALNAC1, NCKIPSD, FCRL5, DOCK2, TBC1D13, BTNL9, SLC25A24, APC, TSHZ2, CYB5R2, GRM8, XYLT2, KLHL29, SETD1B, FABP9, CPA1, TOP6BL, ACBD5, POU6F2, NEO1, DNAAF1, SMPD3, CRLF2, NCOA5, RTRAF, DSP, HLA-DRB5, LILRB4, C10orf71, KYNU, INTS5, MLXIP, COMMD9, SEC16A, ADAMTS20, NCKAP1L, XIRP1, RNASE3, KBTBD11, STAG3, CACHD1, UNC13D, IGSF8, MDN1, OR52W1, MED25, ADGRD2, ADGRV1, NLRP14, NCAN, ZNF549, IQSEC3, MED12L, HNRNPUL2, ADH6, NAPRT, GPR84, PKD1, UQCC1, PEDS1, PER1, ZNF354B, ARID1B, WNT10B, PHAX, DNM1L, ZNFX1, CYP11B1, STON2, SNAPC4, SCAF4, UVSSA, FBRS, EML2, DNAH17, ZNF721, STARD9, SLC26A9, RTTN, SLC4A8, MYLK2, DEUP1, POM121, MASP1, PWP2, NEB, NXPH4, OXSR1, SLC6A19, CEP192, KIAA1549L, TBX18, APOE, KRT86, HEPHL1, MISP3, OR51E1, PTTG1, VNN1, WIZ, C1QTNF4, VCX3B, PLXND1, SERPINA9, IGFALS, STYXL2, RECK, TAOK2, RNF186, PPEF2, STIP1, CADPS, RAD54B, LCA5, CSMD3, SMARCA1, EGF, GLP2R, FLVCR2, NPHS1, LPIN3, ATPAF2, STOML2, TDRD15, GZMM, AKR1C4, CRISP2, SLC17A8, GOLGA8S, TOM1, LCP2, POTEJ, TBC1D16, EXO1, ATXN2, CORO6, HSP90AB1, GPR68, SYNE1, STMN1, KIF13B, FLG2, FLG, IPO7, TRPV4, APLP1, H1-6, TACC1, CNMD, OR11H6, NAV1, AGK, CR1, BCAS3, SLC44A4, MMP17, STXBP3, KLHL27, CNTNAP5, HPSE2, MUC17, TELO2, ALG11, FRAS1, CCDC185, ZSCAN20, KLHL8, ITIH4, PITRM1, ALPK3, ACOT8, CAPN14, DDX55, MYO1C, IRX4, MUC1, ZNF552, DRD4, FASN, VRTN, ADAMTS14, CETN2, EIF3L, NADK2, LAMA2, KRTAP10-12, MYO16, TPD52L2, DEFB131A, PLXDC2, ACOT2, SUCLA2, ZNF664, ZNF37A, CDNF, CARMIL2, CDK20, ARHGEF17, NRAP, FAM178B, CACNA1C, RP1L1, PLEKHA8, ARFGEF3, OXSM, AHNAK, ZNF511, NBEAL2, SLC13A3, PCDHGA12, RASGRP1, COX19, ADAMTS15, SYT6, MUC12, TBK1, ZMYM6, MEOX1, UGCG, PSG9, GALNS, ZNF839, PHF21A, OR10J5, FRG2, GDPGP1, SCNN1D, MYH14, ZFP36, ZFHX3, TRIM13, HLA-DRB1, BTN3A1, CDH15, ZNF804A, LUZP2, SEC24C, SLC4A9, UNC5A, ZSWIM6, OR10J1, GTPBP8, LARP7, NOP2, MEAK7, ZNF44, SACK1H, NIPA2, ZNF438, MUC16, GOLGA8R, RNF169, C9orf43, GOSR2, BARD1, SKIC2, RB1CC1, TSPYL6, CCDC73, TGM6, KIT, CYP4F22, RNASEL, RND1, FRMD4A, SHANK2, ETV3L, CTDSP2, CCDC33, TMCC2, UROC1, ANO5, HAPLN4, ENG, RPGRIP1L, OR2J2, GAL3ST4, SLC14A2, TRPV6, CACNA1D, DRC2, PLCZ1, RPL14, GLIS3, CEP85L, BCORL1, ZNF276, LAP3, NFKB2, PYROXD1, KIF22, SHMT1, DNMBP, OR1S2, HSD17B4, MC5R, AIG1, NFAT5, EFR3B, WDFY4, TGM3, SOX8, SLC24A1, KATNA1, KIF5C, SYK, ITGA5, LRRC32, MAMDC2, ECD, ABCB6, LIAT1, KIAA2013, GNAS, GARNL3, DIP2B, CREBBP, FIRRM, CRYBB3, COL5A3, HEXA, TRIM74, ALG2, SURF6, TDRD3, MGAM, LIFR, NINJ1, BCDIN3D, TSC1, CCDC30, SLC16A8, SLC22A6, USPL1, BSG, CCDC138, CCDC81, RARB, DLL1, CFAP46, DYNC2H1, AVL9, CIP2A, FBXO42, PRDM2, MATCAP2, TENM2, ABCC8, ATAD3B, ANKRD6, ZNF382, FAT4, ARHGAP45, NIPA1, DEF8, CYC1, CSF1, PHGDH, PKD2L1, NACA, KLHL3, KRTAP15-1, TYMP, ZBTB7B, ZNF341, PRRC2C, AIP, TMEM88, TNPO2, FBXO47, STAR, NUDT7, TOGARAM1, STOX1, CATSPER2, OR4S1, ATXN3, TCP1, SREBF2, PIEZO2, MICU2, GYG1, SLC12A1, ABTB2, CUZD1, NOP14, NTPCR, VPS54, FBXO25, GPR107, ATP8B3, ZNF432, ARHGAP27, TEKTL1, OTUD4, FYN, FLII, KRTAP5-7, ZNF546, XKR7, MAP3K21, WNK4, RASA4B, B4GAT1, MST1R, ERVW-1, KISS1R, MXRA7, SH3RF2, TTC38, MMS22L, LMF2, GOLGA8M, STAT6, SELP, SF3A2, RADIL, OAF, GCNA, TNK1, ACSBG1, PDE1C, OFD1, SIGLEC11, PRAMEF1, DCXR, SERPINB8, ESYT1, HHAT, NARF, ADAM30, NFU1, MAN1A1, GREB1L, HEATR5A, NUP205, WASL, KCNG4, HTT, ESRP2, BRD3, SLC22A25, NTRK3, SMARCC1, HHIPL2, POTEH, CAND2, DPP7, CDAN1, STK33, ALYREF, INPP1, AVEN, CREM, NHSL3, SLC5A6, NSUN7, USP28, HLA-B, GLTP, CDC42BPG, PAM, PCED1A, ATOSA, AP4S1, PYGM, PTPRZ1, SCN7A, ZNF791, SPEG, NFS1, TNXB, UNC79, DST, SLC35B4, ZNF707, MUC7, ZW10, GART, UPF3A, PPP1R12B, NID2, SLC26A6, WDR25, DYNC1H1, RAF1, POU2F1, PYGB, MPDU1, CEACAM16, KANK3, CIART, LIMCH1, GTF2E2, PLEKHN1, ECHS1, PP2D1, OTULIN, CIITA, CDC7, AGTPBP1, PSMD8, TCF7, FRMD8, ZFP42, HECA, ASMTL, ADAM23, SLC13A5

Column: NIHMS753666-supplement-2.xlsx-TopHits-GENE_IDS_CANONICAL
Genes (551): TRPV6, CDH15, ECHS1, ATPAF2, RNASE3, TNPO2, POLR3G, NTSR2, AKR1C4, CDAN1, DEF8, MYO1C, FIRRM, GAL3ST4, BRI3, ANKRD26, NCKAP1L, NEO1, TSGA10, CACNA1D, C10orf71, ZNF37A, FLVCR2, OXSR1, RTRAF, LARP7, ABCB6, IPO7, STOX1, GTPBP8, AIP, DNAH17, RAD54B, MUC1, FBXO47, RTTN, MAMDC2, UPF3A, RB1CC1, ZNF276, PWP2, RNF186, ALYREF, UQCC1, NUP188, ERVW-1, AMPD1, GZMM, MMP17, CIP2A, GLTP, C1QTNF4, UGCG, CCDC81, DDX55, ADAMTS15, C9orf43, ZSCAN20, SUSD5, KRT86, AIG1, CAND2, KIF13B, TAOK2, PPEF2, FLG, ZBTB7B, SLC4A8, ACOT2, ARFGEF3, NCKIPSD, CEACAM16, APBA1, ARHGEF17, KYNU, SCAF4, MEOX1, CPA1, HEPHL1, RPGRIP1L, NFKB2, COMMD9, PARD3B, CNTNAP5, SELP, ZNF721, ENG, NOP2, FASN, PTTG1, CADPS, NRAP, CDC7, XKR7, CCDC30, ZFHX3, SCNN1D, LMF2, STAT6, SLC25A24, ZW10, KISS1R, AVEN, PITRM1, SOX8, CNMD, BRD3, ZNF549, OR52W1, MDN1, KIAA1549L, ZSWIM6, OR51E1, ADAMTS20, ZNF546, FABP9, ZNF804A, AXIN1, B4GAT1, SURF6, ABCC8, RP1L1, RADIL, SPAG1, DEUP1, NID2, POSTN, APC, RNASEL, FLG2, WASL, CIART, FBXO10, ASMTL, NFU1, APOE, SLC17A8, ZFP36, NIPA2, AHNAK2, MST1R, MED25, RAF1, COL5A3, CARMIL2, ST6GALNAC1, ATP8B3, TRPV4, ARHGAP45, MSANTD3, MXRA7, CRISP2, PAM, LIFR, NIPA1, NEB, RNF169, CYC1, PLXDC2, KIF22, VNN1, EIF3L, KIT, RECK, GOLGA8R, NPHS1, OR2J2, USH1C, FRMD4A, KBTBD11, CCDC138, FYN, TRIM13, NSUN7, SLC4A9, DHFR, SIPA1, KEL, TBC1D16, HTRA3, WIZ, OXSM, ESYT1, ZMYM6, CTDSP2, ADH6, LUZP2, POTEH, FAM178B, NFAT5, OTULIN, MUC12, MELTF, HECA, SACK1H, IGFALS, OR10J5, CREBBP, EIF4E1B, MMS22L, DNMBP, ADGRV1, SF3A2, NAV1, CRLF2, PLEKHN1, LRRC32, PLXND1, GCNA, FBXO42, ADGRD2, UROC1, NCOA5, HIVEP1, USP28, HHAT, SLC6A19, NADK2, KRTAP5-7, CACNA1C, NXPH4, GOSR2, FBRS, OR1S2, WDR25, IRX4, KLHL29, WNK4, RND1, TGM3, KLHL25, ARID1B, PSMD8, MLXIP, PRRC2C, LPIN1, KRTAP15-1, SERPINA9, SH3RF2, KCNG4, STIP1, POTEJ, MUC16, TBK1, HAPLN4, TNK1, STARD9, CATSPER2, GLP2R, CDC42BPG, ZNF432, COMMD4, DSP, UNC5A, STYXL2, SEC24C, FAT4, NTRK3, HRCT1, KIF5C, MUC7, TSPYL6, AHNAK, EVPL, PKD2L1, SYT6, LMBRD2, SMARCA2, ACOT8, RPL14, RARB, ZNF511, SIRPB1, KLHL27, DNAAF1, NUDT7, MISP3, GOLGA8S, PYROXD1, DLL1, SLC16A8, BCORL1, SPEG, ALPK3, PDE1C, CUZD1, ELP3, TBX18, XYLB, TOGARAM1, DLG2, GLIS3, STOML2, TENM2, H1-6, PTPRZ1, CRYBB3, DIP2B, ATAD3B, DCXR, MASP1, DYNC1H1, PPP1R13L, NINJ1, HTT, TACC1, PLEKHA8, DRD4, GRM8, MICU2, TOP6BL, SLC12A1, BEND7, FRMD8, SLC24A1, POU6F2, CORO6, CAPN14, LIMCH1, MYO16, SHANK2, SLC13A3, UVSSA, SLC44A4, ZNFX1, WNT10B, CEP85L, DPP7, STON2, MUC6, PKD1, RBM24, SUCLA2, FLII, TLCD5, SYK, EPG5, ATOSA, CDK20, CCDC33, KANK3, SREBF2, PP2D1, HLA-DRB1, GREB1L, ASCL4, IGSF8, IQSEC3, SMARCA1, CYP26A1, LAMA2, STXBP3, ALG11, SMARCC1, MC5R, SNAPC4, DYNC2H1, CPXM1, COX19, SLC22A25, NCAN, PRDM2, SMPD3, NOP14, SERPINA5, HSP90AB1, CHCHD6, BMS1, UNC13D, HNRNPUL2, PCED1A, ITIH4, ZNF341, NUP205, SLC26A9, MPDU1, WDFY4, THOP1, BSG, ETV3L, FCRL5, SEC16A, CETN2, BCDIN3D, SETD1B, SAMM50, ZNF707, GPR68, ABCA7, CHD6, ZNF839, OR10J1, KATNA1, KLHL8, BTN3A1, ATN1, ZNF664, GDPGP1, PCSK7, ALG2, FBXO25, HSD17B4, GYG1, SHMT1, ACSBG1, GTF2E2, FAM227A, LCA5, TMEM88, OFD1, STAG3, ATXN2, MAP3K21, DRC2, TRIM74, ZNF552, EFR3B, MED12L, ACBD5, SKIC2, LAP3, FRG2, ADAM9, OSBPL6, LILRB4, LCP2, TGM6, ZNF382, ECD, ARHGAP26, OBSCN, XYLT2, MYH14, INPP1, LIAT1, SPAG17, GPR84, CYB5R2, ESRP2, MUC17, PIEZO2, SLC35B4, CCDC185, ZNF708, ITGA5, CYP4F22, CSMD3, PER1, CSF1, U2AF2, EGF, DEFB131A, SYNE1, OAF, SLC5A6, USPL1, CR1, BTNL9, KRTAP10-12, HPSE2, SAFB, GART, PHF21A, ADAM23, NLRP14, MUC4, MAN1A1, SCN7A, ANKRD6, TDRD15, GARNL3, PPP1R12B, PYGM, PCDHGA12, TSHZ2, ZNF354B, KIAA2013, VRTN, SERPINB8, ZNF44, MGAM, STK36, CFAP46, ZFP42, SLC26A6, XIRP1, NARF, ANO5, HEXA, LPIN3, SLC14A2, ABTB2, HLA-B, AVL9, CCDC136, NHSL3, TCP1, NTPCR, DOCK2, STAR, OR11H6, CACHD1, ADAMTS14, PHAX, USP40, CEP192, MYLK2, TSC1, OTUD4, TPD52L2, TBC1D13, ATXN3, ADAM30, CIITA, PYGB, GOLGA8M, VPS54, TEKTL1, PHGDH, TYMP, EXO1, SIGLEC11, TELO2, TMCC2, INTS5, POU2F1, OR4S1, TTC38, MEI4, HHIPL2, GPR107, NAPRT, SLC22A6, TRPM2, RASA4B, NBEAL2, DECR2, GOLGA8T, ZNF791, CD14, TOM1, SLC13A5, VCX3B, TDRD3, DNM1L, SLC4A7, CCDC73, RASGRP1, HLA-DRB5, CSPG4, FRAS1

Column: NIHMS753666-supplement-2.xlsx-TopHits-GENE_SYMBOLS
Genes (590): CACNA1D, OR1S2, CUZD1, OR51E1, ALG2, APLP1, ESYT1, CARMIL2, SELP, ESRP2, SPIDR, MYLK2, AHNAK2, MEI4, ABCB6, ENG, OAF, ZNF438, ZNF721, FRMD8, POU6F2, SLC44A4, SLC12A1, KLHL25, ADAMTS20, KLHL8, TDRD3, LRRC32, U2AF2, AIG1, TNK1, STK33, EGF, TBC1D16, DPP7, ZNF708, ALYREF, GARNL3, OR10J5, MUC4, ZBTB7B, ATXN3, DCXR, PLCZ1, AXIN1, DLG2, SAMM50, RND1, HLA-DRB1, EPG5, SLC22A6, NHSL3, NIPA1, BTN3A1, XYLB, SMARCA2, ECHS1, TOM1, PP2D1, ABTB2, HEXA, KIF5C, ATAD3B, SLC6A19, TMCC2, OFD1, MED12L, PRAMEF1, SLC24A1, CAND2, RARB, LMF2, CACHD1, BRD3, C10orf71, SYT6, CYB5R2, GPR179, NACA, NFS1, CFAP46, UQCC1, ZSWIM6, AVEN, FAM178B, MUC12, UVSSA, TELO2, TRIM74, NXPH4, SMARCA1, RP1L1, PIGG, RNASEL, KRTAP5-7, RB1CC1, ANKRD6, MEAK7, CCDC39, AP4S1, ZNF664, KRT86, MUC7, LMBRD2, HSP90AB1, LAMA2, PRDM2, FIRRM, TNPO2, CPA1, ZNF839, NAPRT, GAL3ST4, BTNL9, ADAMTS15, KCNG4, DEUP1, KIAA1549L, TNXB, AGK, PIEZO2, NUP188, ZNF37A, CRISP2, APOE, GOLGA6L1, PKD1, DEFB131A, PCSK7, GOLGA8T, PYGB, GTPBP8, NFKB2, AGTPBP1, SUSD5, PHAX, RPGRIP1L, ARHGAP45, ATXN2, PARD3B, GOLGA8S, EXO1, CDNF, CDH15, LAP3, MSANTD3, COL5A3, NEB, CRYBB3, KIF13B, GOSR2, MYH14, DNAH17, NOP14, MPDU1, TMEM88, FBXO10, XKR7, HTT, MICU2, SIGLEC11, RNF169, CSPG4, MST1R, PDE1C, ZNF804A, SOX8, CCDC138, FLVCR2, CNTNAP5, DEF8, PITRM1, CEP192, UNC13D, COMMD4, PRRC2C, ZNF276, CSMD3, BCDIN3D, NRAP, CYC1, ABCC8, GALNS, ASMTL, CSF1, C9orf43, SCNN1D, NTSR2, INPP1, NSUN7, CREBBP, NCKAP1L, SMARCC1, NEO1, KLHL29, RTTN, CCDC73, PLXND1, GZMM, POTEJ, GLTP, WDFY4, SLC14A2, ASCL4, MGAM, TSC1, MUC16, HLA-B, STOX1, ADAM9, KRTAP10-12, SLC17A8, EIF3L, CEACAM16, C1QTNF4, HEATR9, SEC16A, PLEKHN1, STXBP3, UNC79, ZNF432, ZSCAN20, FASN, COX19, H1-6, SERPINA5, PSMD8, UROC1, NLRP14, CDAN1, CDK20, ATN1, AHNAK, RBM24, MUC6, VRTN, BARD1, TACC1, USP28, VCX3B, SLC4A9, GLIS3, MEOX1, DNAAF1, CIITA, TTC38, GOLGA8M, PEDS1, PHF21A, COMMD9, IQSEC3, MLXIP, ALG11, HRCT1, ACSBG1, CYP26A1, TSGA10, DRC2, GPR68, ADAMTS14, ANKRD26, CATSPER2, ARHGAP27, THOP1, CCDC30, SYK, SUCLA2, OR52W1, SLC25A24, MXRA7, DECR2, BEND7, SLC16A8, OBSCN, NPHS1, ZNF382, SMPD3, CACNA1C, PSG9, IGSF8, GART, RADIL, CHTF8, HAPLN4, SLC4A7, DLL1, CHD6, APC, CNMD, NFU1, ACBD5, FBXO47, TDRD15, ADGRV1, TCP1, KEL, KISS1R, LIAT1, SYNE1, FRG2, ZFP42, FLG, POM121, FAM227A, ATPAF2, CIART, NADK2, MMP17, STIP1, OR4S1, DIP2B, SETD1B, SLC4A8, NCOA5, TGM6, OR2J2, RNASE3, NARF, ST6GALNAC1, DYNC2H1, KIT, DACH1, TGM3, HTRA3, RAD54B, ADAM23, OTULIN, CR1, RNF186, SPEG, DDX55, UGCG, ZNF341, GYG1, SHMT1, SHANK2, TBK1, TOP6BL, ZFP36, FCRL5, OSBPL6, SLC13A5, XYLT2, AMPD1, SLC26A6, HHAT, SH3RF2, CYP4F22, CAPN14, PPP1R13L, RASA4B, TENM2, ECD, HHIPL2, CADPS, NOP2, ARID1B, TRPM2, CREM, STAR, FRMD4A, CPXM1, CDC7, USH1C, GCNA, NFAT5, RASL10B, HLA-DRB5, GNAS, ZNFX1, ARHGAP26, AKR1C4, ADH6, PKD2L1, TRPV6, HSD17B4, ZW10, IPO7, TSHZ2, LCP2, CCDC81, ELP3, PWP2, IRX4, SERPINB8, LILRB4, NBEAL2, KIAA2013, FRAS1, ETV3L, NIPA2, WNK4, POSTN, TRIM13, NID2, SPAG1, DOCK2, STAG3, VNN1, SIRPB1, POLR3G, NAV1, UPF3A, SAFB, MAMDC2, KRTAP15-1, LPIN3, SLC13A3, AVL9, TBC1D13, KANK3, KIF22, BSG, PTTG1, GLP2R, MC5R, APBA1, RAF1, ACOT8, SLC35B4, ATOSA, CCDC33, PAM, RTRAF, RASGRP1, POTEH, POU2F1, ZNF791, ADAM30, SPN, NCKIPSD, ANO5, SCAF4, GPR107, NTRK3, PER1, ZNF511, HNRNPUL2, LUZP2, SREBF2, ITIH4, HEPHL1, NUP205, GPR84, CEP85L, PPEF2, BCAS3, FBXO25, LIMCH1, OXSR1, MYO16, CCDC136, MMS22L, CCDC185, PYROXD1, LARP7, MPPED1, TOGARAM1, HPSE2, CRLF2, DNMBP, ATP8B3, PTPRZ1, FYN, DNM1L, FBXO42, KBTBD11, TPD52L2, EML2, ZMYM6, XIRP1, NUDT7, SLC5A6, GTF2E2, ZNF44, LIFR, GRM8, ZNF354B, WASL, ACOT2, CD14, STK36, MUC1, EFR3B, MDN1, SNAPC4, KLHL27, ZNF552, TBX18, FABP9, STON2, CORO6, OR11H6, EIF4E1B, DYNC1H1, KYNU, IGFALS, MATCAP2, MUC17, USPL1, PLEKHA8, FLG2, PCED1A, MASP1, SKIC2, MYO1C, RECK, ERVW-1, HEATR5A, MELTF, MED25, PYGM, CYP11B1, ABCA7, GOLGA8R, BRI3, SURF6, LPIN1, INTS5, SIPA1, ADGRD2, LCA5, CHCHD6, ARFGEF3, SLC22A25, SLC26A9, EVPL, PCDHGA12, BMS1, SPAG17, DHFR, TCF7, DSP, ZNF707, AIP, RPL14, ITGA5, SCN7A, VPS54, STMN1, FBRS, STOML2, WNT10B, FAT4, OTUD4, ZFHX3, PLXDC2, KLHL3, BCORL1, UNC5A, DST, SEC24C, ZNF549, TRPV4, SERPINA9, MAP3K21, FLII, CETN2, HIVEP1, WDR25, SACK1H, TLCD5, OR10J1, CIP2A, TEKTL1, MAN1A1, OXSM, SF3A2, USP40, TAOK2, WIZ, ARHGEF17, PPP1R12B, NCAN, GREB1L, PHGDH, GDPGP1, HECA, CDC42BPG, NINJ1, KATNA1, STARD9, ALPK3, ZNF546, TSPYL6, STAT6, NTPCR, CTDSP2, TYMP, DRD4

Column: NIHMS753666-supplement-2.xlsx-TopHits-GENE_SYMBOLS_CANONICAL
Genes (555): DNM1L, TOM1, PWP2, HNRNPUL2, ENG, RECK, ECD, NARF, NTRK3, RNASEL, HSD17B4, CSMD3, NUP205, USH1C, BEND7, LMBRD2, DRD4, ASMTL, ETV3L, PPP1R13L, APBA1, PPP1R12B, SREBF2, EXO1, RTTN, PLXDC2, ABCB6, RASA4B, MMP17, SLC4A9, HAPLN4, ITGA5, PHGDH, CPXM1, FLG2, CR1, RNF186, RTRAF, BCDIN3D, CAND2, ZNF382, CPA1, OBSCN, ZNF37A, STAG3, ADAM9, RAD54B, SF3A2, KRT86, CIP2A, IGSF8, SLC12A1, GOLGA8S, GPR179, ALG11, ACBD5, ZNF341, TACC1, BTNL9, SYNE1, MGAM, CD14, PITRM1, OR51E1, UNC5A, DHFR, FLVCR2, RB1CC1, OFD1, PP2D1, ZFP36, CDH15, WNT10B, SPAG17, WDR25, SERPINA9, CSPG4, PLXND1, GOSR2, FBXO47, RPGRIP1L, PLEKHN1, TRPV6, RND1, KLHL27, DCXR, MUC17, BCORL1, DNAH17, HTRA3, PER1, GPR107, MUC1, DLG2, TNK1, STARD9, MEI4, VPS54, VNN1, FLII, ABTB2, ZNF44, RNASE3, SIPA1, SAMM50, SPAG1, RPL14, MPDU1, HLA-B, TGM3, VCX3B, GPR84, PLEKHA8, CRLF2, NBEAL2, SMARCA2, C1QTNF4, HSP90AB1, ANKRD6, KLHL8, SUCLA2, RARB, ZMYM6, NTPCR, TYMP, TBK1, PTPRZ1, CRISP2, POU2F1, NFKB2, NADK2, FRG2, LMF2, ITIH4, ZFP42, SIRPB1, RBM24, OR52W1, SEC16A, MXRA7, COMMD9, HTT, ANKRD26, APOE, DRC2, COMMD4, UGCG, BMS1, AMPD1, TCP1, MAP3K21, HHIPL2, SLC13A3, GTPBP8, LRRC32, ALG2, ZNF552, ERVW-1, STOX1, AVL9, ARHGEF17, DECR2, ATOSA, ALPK3, CDAN1, XYLT2, LAP3, WIZ, EFR3B, ADGRV1, TBX18, H1-6, STIP1, SETD1B, CTDSP2, FAM178B, NLRP14, KLHL29, CADPS, TEKTL1, SLC16A8, OR1S2, MSANTD3, GPR68, SLC44A4, ATXN2, SLC17A8, PCED1A, ADH6, XIRP1, OR2J2, NOP2, SOX8, CUZD1, PYROXD1, NFU1, SYK, NCOA5, ARFGEF3, SLC35B4, U2AF2, HEATR9, PHAX, HEXA, MMS22L, OTULIN, HHAT, SLC6A19, SLC25A24, CREBBP, FBXO25, WNK4, SHANK2, KISS1R, KCNG4, OR11H6, MUC6, ESYT1, ZNF804A, BTN3A1, SLC26A6, EGF, ZNF664, NTSR2, MAN1A1, MASP1, CHTF8, AXIN1, KRTAP5-7, TRPM2, SLC22A25, DEF8, CYB5R2, DEFB131A, PRDM2, SEC24C, ZNF707, ANO5, NHSL3, WASL, ZW10, SELP, ECHS1, LPIN1, GREB1L, ACOT8, DYNC1H1, KIT, TGM6, USPL1, SCN7A, TBC1D16, TRPV4, GART, NUP188, XKR7, HIVEP1, TSHZ2, SERPINA5, ZNFX1, NEO1, FBXO10, ATN1, SURF6, CDC7, KIF13B, ABCC8, CCDC33, MDN1, NIPA1, DNAAF1, FBXO42, KBTBD11, HLA-DRB1, MED12L, ADAM23, IQSEC3, CCDC185, LCA5, LILRB4, TELO2, TDRD3, IPO7, STAT6, XYLB, SLC24A1, TSGA10, CYP26A1, UVSSA, NIPA2, FIRRM, TOGARAM1, CEP85L, RASGRP1, NRAP, LCP2, MEOX1, GOLGA8M, OAF, TRIM74, MYO1C, STK36, CAPN14, SLC22A6, BSG, ATPAF2, NFAT5, BRI3, NID2, AIG1, SCAF4, STXBP3, CARMIL2, SIGLEC11, ADAM30, CFAP46, AIP, OR10J5, KLHL25, KIAA1549L, AHNAK2, TMEM88, CETN2, ZSCAN20, GYG1, AVEN, ZNF721, TLCD5, NEB, CORO6, CCDC39, KIF5C, EIF3L, MC5R, HPSE2, NXPH4, LAMA2, SLC14A2, BRD3, ZNF546, CNTNAP5, CSF1, SLC26A9, GOLGA6L1, C10orf71, TDRD15, ARHGAP45, COL5A3, TPD52L2, FBRS, LIFR, STOML2, ZNF708, AHNAK, GZMM, PRRC2C, CEACAM16, SH3RF2, GLP2R, GRM8, RAF1, C9orf43, TMCC2, ABCA7, PYGB, ATAD3B, INPP1, SNAPC4, COX19, CEP192, SKIC2, PKD2L1, LARP7, FAM227A, SMPD3, DIP2B, KIF22, USP40, SUSD5, RNF169, PTTG1, ZNF839, GAL3ST4, CCDC136, TTC38, PYGM, ELP3, ACSBG1, NSUN7, TSC1, PIEZO2, MST1R, OTUD4, USP28, SLC4A7, TNPO2, MYH14, CIITA, NOP14, SACK1H, DDX55, KRTAP15-1, OXSM, TBC1D13, KEL, VRTN, PARD3B, HEPHL1, TSPYL6, IGFALS, CACHD1, POSTN, GTF2E2, SMARCC1, CCDC73, GLIS3, UNC13D, PCSK7, OSBPL6, ZNF276, AKR1C4, ADAMTS15, RADIL, SMARCA1, FRMD8, CCDC30, TENM2, ZNF791, HECA, FRAS1, KYNU, MYLK2, ARID1B, HLA-DRB5, GCNA, PDE1C, APC, FLG, KANK3, DNMBP, ARHGAP26, MAMDC2, WDFY4, GLTP, ZNF511, MICU2, CDC42BPG, FABP9, OXSR1, ZNF432, NUDT7, ATP8B3, CNMD, LIAT1, UQCC1, FYN, ST6GALNAC1, GOLGA8R, PSMD8, CCDC81, MED25, ZFHX3, DYNC2H1, ATXN3, UPF3A, SPEG, NCKIPSD, OR4S1, LUZP2, STAR, DOCK2, POLR3G, ADAMTS20, POTEJ, SAFB, DSP, CATSPER2, KATNA1, KIAA2013, POU6F2, DEUP1, MYO16, FCRL5, TAOK2, PCDHGA12, CYP4F22, EIF4E1B, PKD1, HRCT1, ZNF549, DACH1, FRMD4A, ESRP2, MUC4, CACNA1C, NCKAP1L, ACOT2, SCNN1D, POTEH, DLL1, MELTF, CRYBB3, EPG5, THOP1, PPEF2, SLC13A5, FASN, NINJ1, CHD6, UROC1, PAM, CACNA1D, STON2, ADGRD2, KRTAP10-12, RASL10B, SERPINB8, SLC5A6, ASCL4, MUC12, SYT6, CYC1, CHCHD6, NCAN, EVPL, SLC4A8, INTS5, ALYREF, DPP7, ZBTB7B, CCDC138, MUC16, CIART, LIMCH1, ADAMTS14, MLXIP, GARNL3, GOLGA8T, IRX4, TRIM13, MUC7, NPHS1, GDPGP1, OR10J1, CDK20, NAPRT, SHMT1, RP1L1, TOP6BL, LPIN3, FAT4, ZNF354B, ZSWIM6, PHF21A, NAV1

Column: NIHMS753666-supplement-2.xlsx-p1250-GENE_IDS
Genes (1069): ESRP1, AMBN, MAP9, SPANXC, NFU1, F5, ILDR1, ACHE, NUP188, NPHP1, UPF2, IGFN1, ANKLE1, ARX, SERPINB9, MME, HEXA, FSAF1, ANKRD36, PHLDB1, PLEKHO1, TNRC18, SHROOM1, MAP3K10, LILRB5, CACNA1S, SSC4D, HAAO, ZFHX2, KRTAP5-7, RB1CC1, USP34, UNC5B, FAM47A, COL6A2, COL9A1, ABCG8, ZNF420, PDZD2, BICRAL, TXNDC11, COL28A1, PRDM13, CDNF, DENND1C, LRRC32, KIF11, MROH7, GFPT1, AGPAT4, ALG13, LRRC45, VPS13D, BORA, CLEC18A, TRPM4, INPP1, CD248, RBM33, ATXN3, ADGRB3, ALK, TOR3A, FOCAD, EGLN3, ARHGAP27, RFX7, LDB3, KIT, PAFAH2, ACADM, LETM2, TRPM3, KRT74, ZNF805, KRTAP10-6, TUBB8B, USP19, SPATA25, CDK11B, GTPBP6, FOXE1, NALF1, DPF1, OSBPL3, ZNF77, GPSM1, NPIPA8, INVS, SUSD4, LTV1, TMTC2, ARSD, GAREM2, SCN4A, TRAK1, HLA-DQA2, AAGAB, ZNF343, TMCO1, USP17L18, RINL, ZDHHC11, EIF3L, CLEC4M, OVGP1, ZSCAN5A, ZCCHC4, DNAJC18, DGKZ, IQSEC3, AGAP3, MED26, TRIM64B, TRAP1, POLL, TGFB2, DAPK2, OGFR, ABHD17A, AQP12A, KRT1, PRDM9, MSH5, TATDN2, ADCY6, FAM20A, SLFNL1, OR11H1, SPRN, KRTAP5-5, PPP2R5C, ETV3L, ADAMTS2, ATP10A, INSYN2A, ADAD1, PKP4, PCDHA2, MUC2, USP28, PRRT4, RABEP2, SPOP, CASZ1, RBM10, SPTB, DIO3, KIF1C, CSPG4, CD244, ARID2, GAGE2A, PITPNM2, ANPEP, LVRN, DMBX1, GOLGA8M, CEP120, AGTPBP1, ANGPTL6, PLEKHG6, FLII, TRAF4, DCAF1, VIL1, DPAGT1, PLPPR3, MST1R, RECQL4, TBP, CARD9, ANKRD24, NTSR2, KIR2DL3, ACAN, CUL9, SHANK3, OR52E8, LNP1, PRSS12, FAM8A1, NOC4L, CD163L1, FEZF2, CNMD, MPHOSPH9, SLC9B1, SERTAD1, OBSCN, HLA-DQA1, CATSPERD, DLGAP2, MAML3, GTF2H1, GOLGA8N, CARMIL2, TF, NHSL1, ANXA1, PABPC5, SLC27A5, L3HYPDH, MTA3, TRIM63, TCOF1, SLC7A4, SLC26A5, GID4, ZBED8, OMA1, LCE2D, MICALL2, FOXO6, ITGA3, PYCR1, MUC19, EDIL3, SLC27A6, CLEC2D, KEL, SCN7A, ZFYVE26, SORBS3, KIAA0319, BLOC1S2, USH2A, DGKQ, TTLL10, HEATR6, LRP8, ZNF614, TUB, RBM14, DCLK2, TAF1C, L2HGDH, GAB2, FAM217B, MMP17, MTMR11, UGT2B7, CHST15, SYNJ1, TBC1D31, EPN1, WDR89, FHIT, FAM186A, KIF22, KIF1B, MEOX1, SBF2, GOLGA8O, IFNA7, F11R, NES, MTMR3, CENPB, EVI5, INF2, PCDH12, IGLL5, SUOX, PPP1R18, TULP2, SYMPK, TOB1, TSGA13, SSTR1, KIF16B, SHCBP1L, PPFIBP1, MMRN2, ZFTRAF1, ZNF676, PCSK5, TAF4, ZNF141, CARD6, STXBP3, AWAT2, CDK15, ESX1, PROSER1, ARNT, FOXD4, PKHD1, SH3RF3, MAP1S, TENM2, SPEG, CDH26, MUCL3, CHTF18, CGREF1, CLMN, SIRPB1, KRTAP15-1, HCN2, TEX35, PRCC, FOXD4L3, CDK4, FBXO39, ITIH4, STT3A, ATP4A, DPP9, PSMD2, EHBP1L1, LOC400499, VPS50, CKAP2, ARMCX4, TMT1B, GDNF, NPBWR2, SSC5D, FAT1, SYTL2, TMPRSS7, PLA2G4D, OTOP1, PLXDC2, CHD9, SPDYE1, MAGEB1, CHD6, ZNF843, USP42, FBXO10, TWIST1, MIOX, DNAH8, MAGEE1, ZCCHC2, TSSK4, RAD21, LAMA1, PPP1R12C, FOXD4L5, PLEKHB2, LIG4, ZNF354A, ARHGAP4, SIGLECL1, SLC9A4, EHD2, PKN3, RGS12, LAMA5, SLC9A1, LIPH, CDK18, NEO1, ADGRV1, ELAPOR1, APOLD1, TSPYL5, GDI2, PRG4, FPGT, ZNF43, MUC16, BCORL1, NADK2, CYP19A1, RAD54L, RGPD4, KRTAP4-11, PRAMEF2, CCNJ, DNAH17, CCDC8, COQ6, SYT6, PSMG1, FAM47C, TNFRSF10C, DEAF1, DRC11, ZNF827, MESP1, STC2, SPEN, CHIA, CCNP, KMT2D, FAM222A, PERM1, PPP6R1, SDC3, RAB44, WNT1, LIAT1, ISLR2, CCDC73, PIP5K1C, FAAP20, TMEM132C, MAN2B1, ADAMTS12, AGAP5, TPX2, ZNF629, ATM, ESYT3, TNFRSF8, TMC4, HLA-DPB1, IKZF4, GNA12, SNX17, AK2, SLC39A7, OR51A4, KRTAP5-4, SGSM2, ABTB2, OR2T34, NCF1, PCNT, DRC1, TREX2, CYP2A6, ATXN7, TIAM1, SPAG1, OR51I1, ANK3, MUC5B, FADS6, CAPN8, PCDHGB2, AGXT, KIRREL2, FRY, LRP1B, CYBC1, DENND4B, OR9Q2, NABP2, AUH, HAPLN3, CUTC, PARD3B, DDX55, ERICH6, MCPH1, LILRA6, PIWIL4, COL14A1, SLC22A31, LIMA1, KRTAP10-12, OLFML2A, CEP68, OR9K2, ABCG2, NBAS, SYNE2, SEC14L1, SREBF2, TNK2, TBX18, HTD2, ATF2, GARIN5B, ZBED4, PCCA, PPP2R1A, ZNF729, CD109, PRR36, PILRB, ACKR3, VWA5B1, SNX27, CANX, COL5A3, NEFH, ASPN, FAM209B, PDE4D, CXCL14, FHOD1, RPL14, STON2, HLA-B, NEK1, SHANK2, MRPS7, TIPIN, UBA1, FAHD2B, MAP3K21, TIMCC, DENND10, EVX1, FAM86B2, KIAA1549L, WDR90, IQSEC2, CPSF1, ARL11, C3orf38, TNFAIP2, CSHL1, MRPS5, RBM12, CPED1, RFX6, VGLL4, P2RY13, AMPD1, ARHGEF5, CUX1, PCNX3, PDCD11, VANGL2, TYRP1, SCLY, QPRT, CRYAA, SKA3, NFATC2IP, HRCT1, SLC38A4, LRIG3, AZIN1, ZNF619, LUZP2, CRIP3, DNER, RRS1, SLC5A9, ROBO4, CAND2, DNAJC22, TLCD5, CCDC40, PLB1, PDLIM5, MUC21, FGL1, EPCAM, FLG2, MUS81, HYAL2, EPSTI1, PHLPP1, METAP2, OR2T35, NXNL1, ENGASE, TMEM266, TRIM66, FUT3, ZNF142, DNAJB7, COL24A1, DENND2C, ARHGAP45, PHF20, ZNF571, ABCA13, PIK3C3, PLXNA3, FGFR2, POTEM, KRT77, OR7D4, MRTFB, ACMSD, PCDHB11, FBXO42, CYP11B1, CCS, TCHH, OR7G1, KRT34, CCDC33, PTGER3, ABCA3, UNKL, MUC20, EIF2AK3, GOLGA8S, MXRA5, HTT, TSC1, SLC22A25, SERPINA4, FAM120B, GOLGA8T, LAMTOR1, FAT2, FAM227A, SLAIN1, TNS2, LMTK3, OLFML1, NEU3, RP1, DRD4, CEP112, CEL, OBSL1, CBX2, CPEB2, CRTAC1, CCDC69, BCAR1, ZCCHC18, LRIG2, SLITRK5, KRTAP22-1, SP2, TCERG1, C2CD3, POM121, RTTN, FOXK1, HK2, ARHGAP25, ACSF3, ANKRD36C, PRAMEF1, OR3A3, SOS2, ZNF28, DAB2IP, BTBD7, CRLF2, CYC1, MROH2B, OR10V1, ZNF83, AHNAK2, STEAP2, SHPRH, POU2F1, IQCF1, MBD6, IFIH1, C12orf56, NAV3, ERAP2, SLC25A41, KRTAP5-1, FGFBP3, DOLK, NFE2L1, MAMDC2, OR5H14, DCXR, NR2F1, ABCB6, NFKB1, PAQR4, KALRN, ERVMER34-1, ICMT, CNTN5, E2F7, USF3, ANXA4, ZNF749, PLXNA2, LIN9, CNKSR1, BRI3BP, GASK1B, NUP210, EXO1, PAPLN, SDHD, CRB1, BNC1, TRIM22, KRTAP4-2, NOP9, IRF8, USP17L17, MTMR2, MAML1, PKHD1L1, NPIPB4, GPR3, MUC4, SEPTIN7, RGPD3, OR2G3, ATXN1, ANXA11, AKNA, TBX3, PAFAH1B2, EPN3, OTOGL, DHX8, FLG, CNTNAP3B, PCM1, NOCT, SYT7, KRTAP2-2, CDCP2, OSBPL2, ZNF689, PRB2, RNF19B, SUCLG2, RRBP1, CCKBR, IRF2BPL, ZFR2, XYLB, MAOA, TPM4, HYDIN, TRIM6, CLYBL, KIF13B, F2RL2, HECTD3, FOLH1, TUBGCP6, LRRC37A, ZSWIM8, SMAP2, KCNQ5, SOX21, GRHL3, TMCC2, FLNC, PCDHA12, PRAMEF4, SEMA4F, ZNF93, EMC9, KCNK1, SELENOH, OXSM, BICRA, PLCD4, SCRIB, KRTAP4-7, PALM3, CWC22, SKIC2, TPSAB1, MUC12, KIAA1755, WASHC2A, BTAF1, CEP170, ABCC6, UROC1, CRYBG1, LRRC37A2, GPRIN1, BCL6, ZAN, DYRK4, CEP295, ZNF257, ZNF66, NSG1, PIEZO1, SUSD5, PLXNC1, ESRRA, PIK3AP1, GTF2IRD1, ZNF865, DIP2A, SMC2, FOLR3, ATN1, ADAMTS7, EEF2K, WDR19, GPAM, SPHKAP, PIKFYVE, OSBPL1A, TDRD1, RHNO1, AIF1L, PTPRQ, WDR49, CUL7, SGO2, KDM6B, DDX59, ADAMTSL1, NKX2-3, MAFA, RBP1, FAAH2, TRPS1, ZFHX4, SGTB, GRM6, INTS5, PCLO, HSPG2, PDE1C, IZUMO1R, MDC1, PHAX, C1QL4, NTPCR, ZNF646, RANBP17, KCNC3, C18orf63, DTX2, NRG2, PLA2G4C, DNAAF1, SPG11, CACNA1D, OR4F17, RFPL2, PCDHA8, RBMXL3, SARM1, SPAG16, ARID1A, FSIP2, EPS8, SYNE1, CFAP46, LBR, PXMP2, DGCR2, TBC1D9, TENT5A, OR51T1, ZSWIM6, NACA, TXNDC2, NXPE2, LCN6, HHLA2, DNAH10, CHEK1, GRID1, CDKN1C, IL20RB, STAR, PDE11A, AHNAK, NRP1, DOCK3, DOCK8, CHODL, ZFHX3, KRI1, DMRTA2, EMSY, TDG, VCX3B, MPP3, DHX29, TJP3, HLA-A, CCDC183, FBN3, NPIPB11, SEC16A, ATP13A5, PI3, ROCK1, CENPF, HMGN5, CORIN, TRIM43, ABCA12, AR, SDK1, POLA1, ADGRG4, COMMD9, STARD9, FBLN5, CCDC185, POTEJ, AVIL, CCDC88C, PLXNB2, RCC2, NOTCH4, HLA-DRB1, NAP1L3, WDR70, KRT18, DLC1, FCHO1, TPSD1, EVL, TPTE2, STXBP5, LMBRD2, HTR3A, LIPJ, PLA2G4E, RMND1, NACAD, ZNF276, FARS2, CNTNAP3, PRPF19, BCR, TMEM38A, IL18R1, PLA2G2D, ZNF615, KRT32, HSP90AA1, HBZ, ATP8B3, ATP2C2, MKI67, MMRN1, TMEM86B, C5orf22, ALMS1, RIN3, USP31, ZNF678, DYNC1H1, MAP10, PRB4, DNAH9, DCHS2, DIP2B, PDCD6IP, DHRS4L2, AK9, HAL, COL6A3, PHC1, TANC2, CEMIP2, CDHR5, CBX3, NELFE, PRAM1, PTPN5, CSF2RA, TYRO3, SBSN, OTOG, KLHL40, FRMPD2, SEMA6A, PEX5, IMPG1, BCL11B, RP1L1, PLEKHA8, ACOT8, HSF1, MEGF6, VNN1, MYO1C, MR1, FMO2, CBX4, MANEA, TRDMT1, DNAH3, SEC24B, MGAM, ASMTL, PER3, CDKL4, KATNAL1, INTU, PCED1A, HLA-DRB5, ZNF30, AP3D1, ITPR3, GRID2, ACOT2, MOCS1, AIG1, ATP8B4, TMEM145, HRNR, TSPY8, MARCHF1, ZNF721, CROCC, GCNA, LILRA4, KRT10, SYPL1, AKAP11, PAN2, DNAJB13, LMNTD2, INTS4, SRPRB, ZNF652, GBP1, LILRB1, KNG1, RBFOX2, PRUNE2, RAB17, ZNF880, STK36, C10orf53, BACH2, ZNF469, GPR107, PDZRN4, TNK1, GOLGA8Q, RAD51B, SLC19A1, MADCAM1, CCDC88B, CRNN, MUC6, LY9, SHC2, CEACAM5, CTTNBP2, FAM149A, FAM53A, FBXO38, PI4KA, GDF7, SLC14A2, HEATR3, MASTL, ZNF616, OR4Q3, CNOT2, KRTAP5-10, CENPI, IRF2BP1, OLAH, RICTOR, MBD2, CDR2, SCN10A, IRS1, THRAP3, PLCG2, SLC24A2, GTF2IRD2B, TMEM87A, ATOH1, HSP90AB1, TG, TSKS, ZNF208, SPICE1, DNMBP, EFCAB6, PHF21A
